Paper: PMC9357191 (part 10 of 28)
Source: Rummagene, which extracts columns of genes from supplementary tables. Genes are given as human symbols even where the study used another organism, and not in the table's order.

Column: cir-22-0040_supplementary_tables_s1-s7_suppst1-7.xlsx-Supplementary_Table_S3-Unnamed_66
Caption: Click here for additional data file
Genes (501): CARNMT1, PPIE, UPP1, SLC6A12, BTG3, MAPK8IP3, SKAP2, ZNF839, C5, RBPMS2, CFLAR, RPL22, GZMH, MINDY3, PCDHAC1, ADIPOR1, PARVB, TCTN3, BACH2, DSTYK, NEURL4, TRIB2, CSNK2A2, GJA1, WARS1, MGAT1, ELANE, PSMB6, CHAF1A, PVR, AZI2, ETFRF1, TNNT1, PTK2, SRPK3, WDR26, DORIP1, SART3, ZNF76, CADM4, TRIP12, TSC22D2, ARFGAP1, BCAP29, RERG, BEND4, DZIP3, PXYLP1, TGM1, NR2F2, IFNG, SYCE2, TGM2, ZFAT, RYBP, MRAS, HSD17B10, VEGFA, IGF1, ERGIC3, ATP8B3, SLC35G2, PLAAT4, RABAC1, PASK, SLC25A13, C2CD2, MELK, MAP3K20, LSM6, SYNE2, PIM2, TTLL7, SYT3, IL18R1, CKS2, RSAD2, USP36, NAE1, TNFRSF10D, ADGRE3, CRLF3, ANAPC15, HSD11B1, ATXN1, POP7, MRPS25, DYNC2I1, FCF1, GNMT, POLR2C, ARHGAP15, EMG1, TRIM28, PDE7A, LILRB1, ADAM19, GAS1, CALML4, CNTF, SPACA1, VOPP1, SDR42E1, NR1D2, IPO11, TRPV2, PIK3R1, PRKD3, COX5B, N4BP2L2, SLC30A4, DEAF1, PPIH, BACE2, TMEM204, PIP4P1, TCF20, GRN, CCR5, CENPK, YIPF4, CAB39L, PIERCE1, PSMA4, TRO, ADAM15, IRAK2, CTCF, NAT9, MEIS2, TJP2, KLHL2, BRI3, PMAIP1, MCUR1, CDKN1A, CCL23, ETS1, SCLY, SETD4, IL2RA, IMPDH2, ITGB1, PSMD13, SCFD1, LRRC4B, PTGDR, RNF157, NSFL1C, RIN3, TNFRSF25, UBE2T, GALNT6, MRPS6, PTPRK, MYO6, NAT1, ERRFI1, THEMIS2, ZFP36L1, RPL38, SLC2A4, HEMGN, TNS2, FMNL3, S100A9, KLK3, ING1, ELAC1, PPIL2, RHEX, STS, LBH, SSB, SECTM1, TSPAN6, EIF2A, TRIM13, RGS3, FAM107B, FCGR2B, LHCGR, SAFB, PIK3AP1, HSPA12A, ACKR1, TDRKH, COA3, CDC42EP2, IST1, DDX39A, NCF4, GBP7, CATSPER2, GEN1, PHF21A, SELENOH, GTF2A2, IL23A, FAM162A, AGMAT, NBEA, HS6ST2, KMT2A, SCN9A, SRD5A3, THEMIS, AGAP3, TYROBP, TMEM50A, SHC1, G0S2, PRPF39, POLR3E, DNAJB13, TACC3, ATG5, STARD4, AGL, CDK9, CYFIP2, LGALS1, PHLPP1, ACOX1, RTN4RL2, MDN1, CLPX, SORBS1, F2, ARHGDIA, DSN1, SLC25A36, PTGES, ST14, BLMH, CYLD, HNMT, NUDT15, LCP2, TRAF1, MGLL, CCDC6, CHCHD4, N4BP2, SPCS3, RPS6KA1, GPNMB, SLC25A10, FAM81A, LIPT1, RAP2A, IFITM10, SEMA3F, SAMHD1, MYCT1, CDKAL1, XPC, NMUR2, KRT2, CTLA4, MAP7D3, MAF1, CHRDL2, NCK1, GMCL1, SLC25A1, SQSTM1, PLK3, SIPA1L3, ORC1, RNF167, CD200R1L, SERPINB1, RNF168, C19orf38, KLF4, SUGT1, EHD3, RASL11A, NR4A3, ZCCHC24, E2F5, PRDX1, DDX27, CFAP20DC, C2, CASP7, DNASE1L3, MARVELD2, OR10C1, STX5, UBC, TGFB3, DNAL4, ERLEC1, REPIN1, SBF2, TPST1, NECAP1, PPP1CC, TLCD1, MSRB2, VPS4B, ETV1, PTGFR, CXXC5, VPS37B, RREB1, NSMCE1, PLXND1, MC3R, HIBADH, BTBD1, DACH1, GOLGA8H, UQCC5, UFD1, SLC39A3, DHFR, TSC22D3, RTP4, CORO7, ABCG1, TGFBR3, PER3, P2RX7, FBXW7, ASB13, PKHD1L1, CST7, CREB3L2, PRDX4, PSMB9, EMC8, PLXNA1, CLSPN, MPP7, TMEM139, MCL1, EREG, SELENOP, MACIR, PABPC3, METAP1D, COA4, NTAN1, ART3, TMPO, WDR37, PNLIPRP1, KLHL7, KLHDC4, EHBP1, NAB1, CASP3, ATP5F1A, RUNX2, CLCC1, ZDHHC5, PREP, IFI30, RINL, SPRED2, ROM1, TUFM, LGALS3, INPP4A, CRIPT, RELL1, KLF7, PPM1K, ETS2, PARP12, DCUN1D1, GNAT2, IL7R, PPP1R3B, HEY1, NADK, E2F8, STARD5, PMM2, NCF2, PLEKHH3, LRRN1, ARHGAP31, CACYBP, TNS3, VPS13C, PTPRM, HAUS6, KCNC1, LDAF1, MRPL49, SEPHS2, HDHD2, TESK1, PDE4B, NRCAM, CFAP184, CRYBG3, APIP, CD247, ANXA5, DRC10, XDH, ICAM1, DNAJB2, APOBEC3B, SLC25A15, DHODH, LPGAT1, NGLY1, TIMP1, HEPACAM2, COX6A1, MNT, HLA-C, TAX1BP3, PDZD11, TEAD4, ELL2, DVL1, SAA1, PITPNM1, C19orf53, INSIG1, CD7, RAB18, RPS14, NUSAP1, RHOQ, DHRS13, ITFG2, MAFK, AKIRIN1, CC2D1B, PIK3CG, SEMA4D, WDR54, ATP6V0D2, CAPNS1, ADAR, SPICE1, GBP2, FCGRT, DLL3, TAS2R46, ZNF337, LPIN1, CPAP, IL18RAP, TRERF1, TNRC6B, GNPTG, MRRF, CAMK2B, ANP32A, BAK1, TBK1, MS4A8, SNRK, CELSR1, UNC13B, NUDT10, PLEC, PCMTD1, TMEM39A, ANXA2, HIVEP3, KLHDC3, CORO1A, PREX1, KDM5B, ZNF281, CCSER1, COL7A1, ZFTA, PDCD2, ABCF1, MUC1, ITGB7, ATG101, TANC1, DOLK, L3MBTL3, INSIG2, FNDC3A, PPTC7, PSMD14, DESI1, NR1H3, PARP14, SLC1A4, CIMAP1D, CAPN7, SNX5, AKAP7, C1orf21, DDX3X, GPD2

Column: cir-22-0040_supplementary_tables_s1-s7_suppst1-7.xlsx-Supplementary_Table_S3-Unnamed_67
Caption: Click here for additional data file
Genes (516): MACROH2A1, ZSCAN26, RPRML, STXBP4, EFS, TBC1D10C, PTPRN, URM1, HIKESHI, RFC3, ZFYVE26, FCER1G, DEGS1, GAD2, C1orf53, SELENOH, PHF21A, PAPLN, BORA, RARG, IFI35, MCAT, ADGRA3, GOLT1B, DOK3, INPP5K, AHR, ATP9B, TCAIM, SEMA4C, RNF169, HNMT, TM4SF20, COPA, WDR6, SCAMP1, SOCS3, COQ8A, LPIN2, SH2B3, UNG, MARK2, KIZ, IGFBP5, PKIB, SCN5A, BRAP, OAS2, ITFG1, CREB3L2, ZAP70, CDK1, RAD50, FBXO33, KANK1, CARMIL1, DDX6, PDGFD, PLEKHG2, CPNE3, ADORA3, PCMTD2, PAM, ROM1, SLC23A1, HRC, CA12, USP7, PPAT, C14orf132, GAS7, TMCO4, EGR4, TLE4, AP5M1, NDUFS5, LIMA1, NEURL1B, WDR59, CREBBP, JMJD6, FYCO1, LCP2, IL12B, TBC1D19, CELF6, STK32B, CRY1, IFT27, KCTD12, AIRE, UQCRQ, COQ6, CLEC4F, PNRC1, SLC9B2, C8orf76, RGS2, FAS, TEKT4, FKBP10, RNF187, SRP19, ERP27, CPOX, CTSZ, ALDH5A1, PTP4A3, CD19, GBP4, LMAN1, IRS2, ZRANB2, TNRC6A, CCN6, TRIP12, ATP5MC1, SCN4B, TCF20, SPTAN1, PDXK, CHST7, IP6K1, HOXA10, AUTS2, FAM78A, ORAI2, CDC6, GCM1, MINDY1, SMC4, RUNX1, NOL11, COL17A1, SYPL1, MVK, ALS2, DENND2C, TBC1D32, ERO1B, CASP3, SRSF6, TSPAN2, IMMP2L, SCARB2, COTL1, HNRNPDL, CERS5, GRAMD2B, ASGR2, RAB2B, CFAP263, RAI14, ID3, UQCC1, SQOR, FBXO36, MYO6, ECI1, PRKDC, NRIP2, GPRC5A, TLR7, ACTN1, CLSPN, TMEM126A, BTN3A3, FCGR2B, MMP10, DGKA, SSRP1, CSRNP1, MEF2B, GZMM, CLEC16A, HPSE, SRSF10, OR1I1, PLAG1, ZFP36L1, MIA2, CLN8, GBP5, DDX31, CEP78, COL10A1, UBL3, PRSS23, HRH2, P4HTM, RBM20, HERC6, S100P, CYB5D1, CDKN3, CSK, RCAN2, CD80, SPRED2, SEMA4F, PACRGL, IL10RA, MARCKS, AVPR1A, CCR2, RIPK1, BTNL9, PMM2, TUBG1, CA2, IARS1, ITCH, SHISA4, CPB2, C1QTNF1, MACF1, SYTL2, PAPPA2, NDUFB9, HMBS, BLMH, CHML, SGO2, ME2, NRIP1, DRG2, PRG2, NXF1, NFIC, TRAM2, OGFR, PXK, IKZF3, FLOT2, FEM1C, LSM2, PKP4, RC3H2, BIRC5, RPL22, STAT2, GZMB, NUSAP1, CACNG2, CDK2, FABP4, MPC1, SYNM, IKBKB, IQGAP2, ECPAS, CACNB3, ELAC1, CRCT1, AP3S1, POLR3D, ADORA2B, PDCD4, RGS9, RARRES2, PTK2, HK2, ENTHD1, TTC39B, MAN2C1, PSMB3, TSPAN13, NACC2, ANP32A, ANXA3, CPEB2, KDM8, RNF215, PTPN6, NAF1, FCER1A, BAG1, GBE1, LRRC8A, MCOLN2, UBE2L6, HTATIP2, GCHFR, DHRS3, FRMD4B, HORMAD1, XBP1, TTC27, BTN2A1, DIP2C, CYP20A1, KIF23, NAAA, AURKC, C2orf15, METTL6, FNTB, OFD1, MYD88, KLF10, BPIFB1, H2BC9, ZNHIT3, MDC1, PHTF2, EPHA4, DLG3, IL36G, HNF4G, PTPRF, NSMCE1, LYST, KLHL20, CALCOCO2, DLX4, TRAF3IP2, EIF1, RAN, PPP3CC, NTPCR, TXNL4A, CBX2, DUSP2, S100A13, DCTPP1, BATF2, TRIM37, TCP11L2, PAQR7, UBA3, CCT5, CCND1, CHRM2, COX10, SNX10, NUP37, LPIN1, ANLN, CEMIP2, DCPS, MYC, TRNAU1AP, USP10, GALNT11, CNOT6L, ARL5A, ST3GAL6, MCEE, AGRN, HSPA4L, FRYL, ERBB3, C19orf12, FKBP2, PRKCZ, EIF2AK3, CBFA2T2, UTP15, ABCD2, RPL14, PHGDH, RRM2B, CHL1, VANGL1, FH, PAFAH1B2, TAF1L, NCR3, PCDHGB5, TNS1, CACNA1B, NR2F2, LRIG1, SNX2, ACMSD, PRR12, IGF2R, HUWE1, CD44, CEBPD, ZNF880, ABCA3, SLC66A2, HACD3, SP6, LTB, SUCO, VAMP5, ARHGEF10L, TATDN1, TNFAIP3, IFITM10, TOR4A, EPHA7, SLFN12, RREB1, CRB1, EGF, SAE1, KRTAP3-1, DTL, TSPAN32, CNKSR3, DTD1, CLN6, MIF4GD, LDHA, GALNT4, LAMC1, DEDD2, C3orf38, RALGDS, SMPDL3B, IL3RA, PTPRS, HID1, CSDE1, DTD2, EXOSC1, PDIA6, ACAP3, RAD51D, CAMKK1, METTL9, SP1, PTRH1, N4BP2L2, APBB1, CD81, DECR1, KLHL23, CNKSR1, SATB1, IL6ST, PNMA1, SPAG5, UBD, PECAM1, FOXA1, TUBA1B, DLX2, RBM41, EMC2, NKAPD1, DNAJA2, KLC4, ZBP1, PUM3, SLC15A4, PSIP1, CDADC1, MAF, APBB3, ADA, ANXA2, ACOD1, EPHX1, SFXN4, RHOJ, NT5E, ATOH8, TGFBI, DHDH, GAS1, MIA3, RABAC1, DUSP16, RAB3IP, SRGN, FIGNL1, LGALS9B, IGLL1, ZC3H12D, CXCR3, ATP6V1A, MCF2L2, SCFD2, RAP1A, ANKIB1, SDC1, NDUFAB1, ZMYM6, SELPLG, CDCA8, SLC2A5, RPL13, EMSY, NICOL1, VPS72, PHC1, CYFIP1, BTG1, TSHZ3, PHACTR2, L3MBTL3, CACNA1D, COMT, RNF7, NDUFB5, DDR2, RBPJ, UCK2, TASL, SUPT6H, ABHD15, LYSET, HOXD11, SPRYD4, MRPL23, APOBEC1, RHOQ, STT3B, ZBED5, SLC10A1, RTRAF, SOX1

Column: cir-22-0040_supplementary_tables_s1-s7_suppst1-7.xlsx-Supplementary_Table_S3-Unnamed_68
Caption: Click here for additional data file
Genes (496): GDAP2, REXO1, ACOT13, PLPPR4, IDO2, PSTPIP1, ELOVL5, PTGES2, SSR4, SLC44A2, C21orf91, SMYD1, NRP1, PDE10A, METAP1D, DTWD1, CCNG1, MAP2K6, ALCAM, RNF38, EYS, POLR1B, ALB, CD72, HSPA1A, RSRC2, TMEM140, NRDC, SOAT2, PTPN22, CD163L1, DDX5, NACC2, CDK5, ATP13A3, CTNND1, PSMB3, RFLNB, SKI, GPC1, DIDO1, CLIC4, CHORDC1, FOXN4, TACC3, UBE2N, PRKD3, PXDN, HELB, CAB39, MAP3K3, RCC1, FAM3D, JPH4, ZDHHC20, SMIM19, TTYH2, RPL5, PKP4, AGO4, TMEM89, BSDC1, RAPH1, VAMP4, FAM241A, EIF2AK2, IL21, MRPL54, ABCF3, KIF12, CCNG2, RILPL2, RNF149, NEU3, MED24, RBM45, SCFD2, HPN, TTLL12, LIN54, SPX, GNG10, GTSE1, PHTF2, TRAPPC1, ARID4B, SLAMF7, BTD, ARF6, POLR1D, OR2H2, PAXBP1, HRAS, ATG4C, DSEL, METTL8, IPO4, FASTKD4, LIFR, S100A12, TM6SF1, PIK3IP1, CEP104, RGS10, SAMHD1, LIPT1, ZNF276, HSP90AA1, RPRD1A, FNDC3A, AKTIP, CCDC83, KLC1, CCSER2, ITGAL, GPNMB, RPL10, ITGA2B, CYP27A1, LLGL2, RNF213, TBCA, MAN2A1, IDH1, ELMO3, TMEM214, OAS3, LHPP, TULP1, ANXA1, GPR18, MYL11, ZNF667, TRAT1, ZNF511, DNAJB1, ATP5PF, LRRC23, RB1, COX11, NDUFS1, RPL41, HSD17B4, MALT1, TXNL4A, CLIC1, HEY1, LATS2, ASXL1, ECH1, LAMA2, YWHAH, PAQR7, PLAC9, P2RX4, SYTL3, NR4A2, IDNK, FARSA, PCOLCE, TMX4, FBXO30, ANKRD10, PBK, GRB10, POU6F1, IPCEF1, PRKAB2, PFAS, SAMD1, PIGV, CYBB, WHR1, NIPAL3, E2F2, UAP1, PLCB4, CD207, EID1, RYBP, RPL26, GOLGA7B, ANAPC16, KRIT1, KLRC1, FGD6, MAGI3, PPARGC1B, TGFBI, CLTB, COMTD1, KRT78, FAU, MT2A, BRCA2, VSIR, PITPNC1, ADGRG1, SCRN3, FUCA1, CEP70, HNRNPDL, SMC4, RFTN1, CCL20, ATG4D, H2BC14, TMED10, FLRT2, KDM5B, GUCY1A2, CHD6, SIRAL2, SNTB1, THYN1, PROS1, GANAB, NUP62, DNAJC7, TTC3, NOA1, PINX1, FOXRED1, TCEA2, FEN1, SLC39A6, KIAA0040, CYB5A, KLHL25, ABHD17C, PEBP4, WDR62, ST3GAL5, TLCD2, AP2S1, KSR1, S1PR4, MBTD1, PHGDH, ACYP2, EMP1, GCNT1, RPF2, IL10RA, IL6ST, HPGD, PPP5C, FGF13, H3-4, MYT1, TPRA1, NRARP, G0S2, SLC37A4, GATAD1, ECE2, PDE2A, SLAMF6, SERPINF1, KPNA2, KATNBL1, LAMTOR4, HPCAL1, RPA1, POFUT4, AKR1C1, CHEK1, ZC3H15, TCF7, NF1, APPL1, EPS8, TMPRSS15, SBK1, GBE1, PKP3, CETN3, NDUFAF6, ACTN4, AQP6, ATOX1, PDZRN3, SLC29A4, NTN4, ABTB2, ACOT8, PRCP, BRCA1, CPSF7, POLR1E, ZFYVE19, TRAFD1, CDKN2C, RRM1, MAP2, TIAM2, SPAG9, KLRK1, C1orf115, JUN, PPIA, MYEF2, PMPCA, KDM5C, CCNJL, DAPK3, TPCN1, OSGEPL1, SPTSSA, CASP9, CARS2, PROCR, BNIP3L, CGAS, S100A10, S100A11, C20orf202, EEF1A2, F9, FAM241B, TRIML1, CREBL2, STIP1, SAMSN1, TMBIM1, TMEM242, ITGA8, HAUS3, TUSC2, PHB1, PMP22, ANKRD55, TRIM14, CCM2, RIT2, HARS1, ERP44, ITPRIPL2, TAF9B, CEP55, CD38, CTPS2, AP3M1, POLR2J, GOT1L1, RNF115, VN1R5, KLRD1, PCMTD1, UQCRC2, TRAF1, PTPRJ, CFAP74, USP28, HLA-B, FIGNL1, OTUD4, CTLA4, PDCD6IP, PLK2, RIPK2, MYBPC1, GIP, FPR2, EPSTI1, EPHA6, RTP4, AIMP2, PDCD1, PPP6R3, LYN, MAP2K3, AKR1E2, S100A4, SPAG5, TROAP, FGL2, MAPK13, FAM234B, TRIM35, TARP, LAX1, DCTPP1, PLTP, HOPX, TREX1, RIOX1, TRMT1, SNAPC1, ELP1, FBXO16, CENPU, SLC6A13, TNFAIP3, UNC5CL, CNN3, MRPL13, HLA-DRA, SLU7, TMEM266, FBRS, C1QTNF2, ID2, PRAF2, BASP1, ZBTB21, HMX2, TRMT2A, EIF3B, ECI2, AGTRAP, HSPD1, IQGAP1, SLAMF1, COA8, ANKRD50, ULK1, ANO7, RAC2, NUCKS1, EVL, CNGA1, ACTN1, ICAM2, NADK, UNC119, IMP4, POLD2, UBQLN2, SLC41A2, TDRD7, TBX19, CYP26A1, IQCB1, AKIRIN1, KNTC1, UHRF1, CD1E, HELLS, USP2, MIMS1, LOC728392, EZH2, FADS1, CD5, KLF10, CXCL3, DBF4, BAG1, MCF2, RAPGEF2, FAM151A, TMED7, ATP6V0C, TAP1, BLVRA, GNAO1, HTR2C, MPHOSPH8, ATG16L1, COX7A2, UBIAD1, OGG1, F10, SRFBP1, FOXJ2, PLSCR3, MCHR1, VWC2L, COQ10B, LMO7, RBCK1, LIPA, NGF, KBTBD11, TMEM126A, FNDC8, SEC61G, PRSS12, TRPT1, GNAI2, ZCCHC2, YIF1A, CHMP4B, RAB40C, TNNT1, SLC12A6, NFKBIB, TTYH3, MIF4GD, TPD52, TRAPPC14, RPL29, YPEL3, ERGIC3, NDUFS5

Column: cir-22-0040_supplementary_tables_s1-s7_suppst1-7.xlsx-Supplementary_Table_S3-Unnamed_69
Caption: Click here for additional data file
Genes (497): USP42, TRIM55, BARX2, PLGRKT, DEDD2, RPL37A, LCP2, PPFIBP1, AIFM2, WBP1L, PLSCR1, PKP2, GRINA, APBA3, RAB25, SERPINB8, GLMP, PCSK7, PATL1, PPP2CB, RORB, MCFD2, DNA2, KCTD9, CASP7, SIRAL1, DCTD, SEC62, FAM53B, NCOA4, PLEKHA6, TSC22D2, CLN3, PCDH17, SUN2, MCEE, GEM, SERPINB9, MGST2, CD1D, POGLUT2, SNX30, PIP4K2B, MX1, KIF23, RPS19BP1, TCN2, ANP32E, PRPH2, A2M, RETREG2, PSMD13, BTG3, NCOA7, PIK3CA, ACTN4, CALB2, TP53INP1, NOSIP, EEF1AKMT2, XPC, RNF167, TAF4B, SNRNP40, PRKAB2, SSR3, SMAD7, CASQ1, WFS1, ZBP1, AKAP9, ETV3, MXD4, MACIR, KRT27, TP53I11, NNAT, MOB1A, MAN2B1, P2RY14, CCNB1IP1, HSD17B4, EAPP, MIF, KCND1, TRAFD1, XDH, AKAP12, CFD, TANGO2, DNAI4, FAP, CALHM2, PUM3, OPA1, FAM156A, RDH11, ARL4C, NT5C3B, LRRC58, ACTN1, MREG, TMEM65, DHFR, SPATS2, LPIN3, ETF1, TXNDC12, ARHGAP26, RFC5, ULK3, CDC42SE2, KCTD12, STYX, ST8SIA1, CCR7, IKBKE, ESF1, CARS1, ABCA2, SEC11A, GOLT1A, CD2AP, FSCN3, CMPK2, ZDHHC3, ZFP82, TP63, CLDN6, DPP3, TWF1, RGL4, NR1D2, CHSY1, TUBA1A, SERBP1, PFAS, HOXB4, TAF13, IFI27, COX7B, PRR18, MRPS18C, MARVELD2, SEL1L2, B4GALT1, CLPTM1, FLNB, PRPSAP1, RAB24, DISP2, SAGE1, MRPS33, KDM3B, STMN4, HIVEP3, HYDIN, APAF1, TRAF7, CD72, SMC5, C4orf36, HEATR5B, TSPAN5, MRPL39, RNF19B, CXCR3, HMGCS1, ITGB2, TMEM179B, SLC16A6, OR5P3, FKBP2, CMTM7, MROH1, INTS7, ZBTB8A, GAS2, SLC2A3, PDXK, UBE2G1, OAS1, ARHGDIB, CAMK2D, FBXO34, RNF4, GAS6, SSH3, CLNK, XPA, MRPS12, C11orf52, TSFM, SLC16A5, MAP3K3, SECTM1, GARIN1B, RAC2, HEMGN, HAO2, PRPF38A, AP3M1, EXOSC10, RAB3D, CD200, SCP2D1, SSBP3, GABARAPL1, CP, CLEC4A, ELL, LSM6, PAXX, IDI1, ARFGAP3, CHMP6, MRPL58, NR4A3, TCF7L1, FLCN, CARD6, RASSF2, MCTP2, CTLA4, MMP14, TBC1D4, MEA1, OCRL, PDCD4, IL12RB2, TTC38, DUSP10, FILIP1L, GPR183, IL1B, MRO, SERPINF1, OTUD4, PLEKHO2, ATOX1, ARIH2, TCF7L2, KBTBD8, ZFP41, LDLR, ZNF256, RGS2, CSK, ZNF140, ARF4, TESK2, TMX4, ABTB2, TMCO1, ACVR1B, DUSP8, IRAG2, NAB1, CREB3L1, ATXN1, VAMP4, ALPK1, PSMA4, RPS27, TRMT1, CDCA3, NCKAP5, LMNB1, ZYG11B, MED7, DCAF12, CCNA2, ADPRM, TFDP1, CCNC, PKD1, SLC20A2, FASLG, TLR6, DBI, COMTD1, JPT1, FAS, PRKCZ, CAPG, ADGRL1, GPBP1L1, PUS3, CST7, RTP4, DAP, AP1B1, SSBP2, ADPGK, SYNJ2BP, DEPDC1B, PRDX4, CHCHD4, MYOZ1, PLS1, MAB21L1, MSH2, ARHGDIA, ANAPC10, KRT15, CEP128, PTGER2, TBCK, EIF2D, USP11, SUSD3, RBMS2, TNFRSF10B, SSH1, PDCD6IP, SDHA, ANKRD33, RNF41, PIK3AP1, MRPL20, TM6SF1, SLC26A11, NR1H4, TK1, ILKAP, CELA3B, APLP1, PER2, HPN, NAGPA, ZC3H12A, PLEKHA1, ACLY, INAFM1, RALBP1, IL12RB1, RPL30, NINJ2, KCNA3, ZEB1, DHRS4, CSTF2, IGSF9B, C1R, AP3B1, MTF2, TGFBR2, FTH1, ATOSA, PRKCB, TMEM108, NUDT4, ACTR1B, MLLT3, C3orf18, POGLUT3, CD83, THADA, BPIFB2, UTP25, CDK18, HOXC8, VWF, FGGY, FAM241A, GRPEL1, PCSK9, ZP2, APBB1IP, SIK3, PTPRJ, PKP4, FECH, GCSAM, GRSF1, RIMS3, MGAT1, HBA2, YES1, MIDEAS, PGLYRP1, KLF3, KCNIP3, HS3ST1, CTSV, HRH4, UBR5, TSPAN32, RPS23, STMN1, GPR65, ZNF319, MGAT5, SLC7A2, NBAS, SOD2, PDIA3, POLA1, GOLGA7, DTL, CLPX, IL6ST, PIK3R3, ABCG1, SQOR, HOXA7, SERPINB2, CEBPA, DDX3X, DZIP3, BCS1L, PDCL3, TRIM16, NKD1, MYO19, RAB37, PIM2, SRRM1, KLF4, NFKB1, NOL8, POLR1A, PXYLP1, SLC37A4, IDS, ERCC6L, CHRNB1, PDK1, IFI35, BAG4, SH3YL1, C8B, CDCA5, GRAMD1B, FYN, MCM6, AMZ2, LIG4, ECHDC2, PITHD1, TGIF2LX, ACSL5, PTGER3, CSNK2A2, UGCG, RPP30, NKRF, CTNND1, NME7, NTRK2, HMG20A, ABCD3, PPP6R1, CEP68, B3GLCT, ME3, CBR3, SLC12A7, CCT6B, PLAGL1, SPTAN1, PDCD1LG2, RASAL1, SLFN5, RPSA, COL4A5, ATP6V1G2, RPL38, ZBTB16, GPR146, CHMP2B, BCL2L1, SRGN, HINT1, LRRN2, NT5C3A, TARP, SERPINB6, BTNL9, LRFN5, SAMD8, SLC6A3, MMS22L, EXT1, MAPKAPK3, CAMP, SLC30A4, GNS, COL17A1, TKFC, GFPT2, RNF216, ADAM17, CAMK4, MCM2, DHRS1, BIN2

Column: cir-22-0040_supplementary_tables_s1-s7_suppst1-7.xlsx-Supplementary_Table_S3-Unnamed_70
Caption: Click here for additional data file
Genes (507): CCL4, NR1H3, ART1, NUDT7, EFNA1, GNG11, CASP7, MAP1S, ELL, PHKA2, NCK2, PDGFD, PRF1, CTSZ, PIPOX, PLEKHA5, ERG, WBP1, ALPK3, CFAP298, ZDHHC14, BPIFB3, ETS2, IL4R, NPPA, EIF3B, ACSL5, RAPGEF6, ABHD5, CYB561A3, DEFA4, TTBK2, RHOH, TUBGCP4, BUB1B, CBX3, SBK1, HMCES, PPP1CA, TIPARP, RMI1, GRIA3, RABGGTB, IFI30, IDUA, ETV3, PTGIR, PI4KA, SIRPB1, FAM43A, CNTN3, ZMYND11, HMMR, CACFD1, TMEM74, CDH10, ANKRD17, CADM4, CCR2, CXXC5, GUCY2D, ISOC1, ITGB7, LTB4R, SDHAF3, MOB1B, ACP3, HACD4, PIK3R1, VWCE, NAA38, SDK2, IL18RAP, TASOR, EIF1, SIPA1L2, CD63, GPR183, MATN3, TMEM14C, ABCF2, FOXD3, NUPR1, RETREG1, PTCH1, ALX3, ZNF500, FDCSP, GPD2, YWHAQ, TAMALIN, CFAP276, ST8SIA1, PDE8A, USF3, GALNT2, PDE6H, CMKLR1, COX10, SLA, UBE2R2, HPF1, PLEKHM3, DLGAP4, HIRA, UBE2D1, CD34, HLA-DOA, TNFRSF9, TRIM54, FLOT2, CYC1, FTH1, KBTBD2, PLEKHB1, DALRD3, GMFB, UBAC2, BRWD3, ITGA1, PLA2G4A, EZR, RBM47, ADAMTS8, ZNF318, IFI6, PTTG1, CASP4, IFNG, PIP5K1B, SLC45A3, NGDN, PLEKHG1, ZC3H12A, TBC1D7, MXD4, TXNDC17, DNAJB4, LIN9, ITGA7, CCR6, CDKN2D, EXOSC9, NDP, UAP1, RNASET2, SLC7A3, CDS2, LRRC59, CDK19, CD83, SYNE3, PPM1F, ZNF598, DIP2A, PCLAF, ZBTB20, DDC, RNFT1, NPAT, TRIM23, TLCD2, C1orf174, PAPOLB, ALDH9A1, ABHD15, BRD2, CALR, RHOT2, ACACB, MTHFS, ADORA2B, EIF2AK3, YJU2B, BMAL1, SOCS1, C21orf91, PDE3B, LGI4, TM9SF1, GNA13, RFTN2, PRMT9, NF1, FUT8, PPP2R5A, RNASEH2A, F2R, MYO6, PTX3, AMDHD2, SLC27A1, NUCB2, HSD17B12, SKIL, APOC1, HMGA2, CDKN3, CEP89, DHRS7, HSD11B2, RALGAPA2, IDI1, PRR16, ANKS6, KY, FPGT, CD38, VMP1, PDIA5, PLPPR4, RNF213, VPS11, SMARCD2, TRIM39, CISH, PITPNC1, C9orf50, CREBZF, CFTR, DTD1, FBL, ZMIZ1, ST8SIA4, MDFIC, RAD54L, RHOBTB2, TACC2, BAG2, TXNDC5, USE1, CRYAA, CCT6A, POLE4, OAS2, MMP9, TMIE, MTMR6, HOPX, GNAI1, IQSEC1, BCKDHA, LHFPL6, SELENOP, AIMP2, TOR1AIP1, BIRC5, FAM162A, DDX52, RRM2, SPDL1, TXN, RAG2, IL15, HDAC5, ATP2B1, ZNF740, ZFP69, ARHGEF40, HAUS5, FAM3C, C1RL, HES3, CSN1S1, NLRP3, PER1, MT1E, OPTN, TXK, MSL1, CASP8AP2, GBP2, EIF3E, TREX1, UTP25, COX20, KLHL7, NANS, LTA4H, CCDC54, SOX8, TRAT1, OXR1, PSMD9, VAV1, SAMSN1, CKS2, PFKL, GADD45A, NDUFS3, SPIN1, CAMSAP2, TMED1, RGS7, CDK9, COX6C, EIF3C, EGLN2, CRYBG3, HIC2, PLAC8, RBM25, ELOC, SSX2IP, ALG8, NIPA2, STOM, METTL9, ELOB, RAPGEF4, TYSND1, CTH, UBL3, GPR107, RAI14, UBE2Z, RECK, NDRG1, INTS6, KCNQ5, BEND7, ABCG1, GK, ZC4H2, TACC3, GTF2E1, INTS6L, PLAAT4, CDIPT, NNMT, DENND4A, NAV1, SYT17, GNG10, KDM7A, COQ2, HDHD5, HNRNPLL, ZNF358, GRPEL2, SYNGR3, CXCR5, NDC80, SOWAHC, PRELID1, PACS1, IFT80, MFAP1, PFN2, AGFG1, DGKZ, IL33R, SETDB2, COPB2, CBLB, ZFYVE16, TIPRL, H2BC9, WAS, RAD51AP1, CYP51A1, PTMS, TENT5C, NFKBIA, LRFN5, UBLCP1, CREB3, PCGF6, NPY1R, CD274, MAPK12, COL22A1, MCFD2, SLC29A1, CRYZ, LRBA, TBL1X, ESRP1, RUSC1, IMPDH2, TRAF6, LGALS3, GALC, PTPN11, MYBL1, BMP2K, SMU1, ARMCX5, BOLA3, MFSD12, ACACA, BID, CERT1, SELL, VPS26B, NOCT, TSPYL1, FHOD1, IGBP1, ELAVL1, FCGR2A, ZCCHC24, MATK, FBXW4, CNTROB, TIMM23, GRK6, ZBTB37, RPL19, PHF6, PPP1R14A, AURKB, CTNNBL1, GSN, MBTPS1, IFI35, TPCN1, SLAMF7, SPTBN1, RGS1, TXN2, GTF2F1, CNNM4, CRYBG2, DDIAS, PSMA7, KLF6, PPP2R3A, ZEB2, CYP2A7, KCMF1, STAG3, ANXA7, BAIAP3, RHBDF1, MAP3K8, RPL22, TRIM21, PRICKLE1, RANBP10, KLF17, TMED3, CPPED1, TSLIG1, PDS5A, SLC7A4, PAEP, FBXO5, CES1, LDAF1, ARMCX2, RHAG, ALCAM, PSMD13, ITFG2, ENO3, JAK2, UBE2D2, DCTN2, RPF2, MYORG, CDK1, GPR146, SOX6, ARHGAP25, FBXO30, RILPL2, DHX29, HPCA, SQLE, NMB, MLX, HAP1, USPL1, DENND4C, SRGN, EHMT2, FAM8A1, DOK3, BPNT2, HLA-DMB, TLR7, FCGRT, PGLYRP1, RRM1, CHMP7, ID1, ASB6, TCEAL9, MET, IRF8, KIAA0930, ANAPC11, GAL3ST4, TK2, PDCD1LG2, IGSF8, TDRD3, UQCC2, LPL, S100A2, CD55, PDP1, NPC1, IKBKE, AZI2, POU2F2

Column: cir-22-0040_supplementary_tables_s1-s7_suppst1-7.xlsx-Supplementary_Table_S3-Unnamed_71
Caption: Click here for additional data file
Genes (501): MRPL55, SANBR, DEXI, DUOXA2, VANGL2, PPP6C, NSG2, DESI2, NCAN, PLEKHA7, CDCA4, GPR180, HERC3, KRT80, SLC7A6, XTBD1, PLA2G4A, DMRTA1, WDR11, UBAC2, SLIRP, RSF1, MFN1, FGF21, ZNHIT1, HAO2, GPM6B, WDR35, FAXC, SUSD4, ZEB2, PLAC8, BUB1, ART3, PLIN2, F3, CREBRF, KRT77, CTSC, PDE7A, YARS1, FASLG, PHTF2, NDFIP2, RTL8C, COPS7A, ZNF32, SGMS1, THAP11, TECPR1, PLEKHA5, PROS1, KRT86, IL1R1, PKIB, GPRASP2, SARAF, EFCAB3, POR, KIF23, MANF, LDLRAP1, RNF220, TUT7, ACTR1B, TIMP2, BEX1, TREML2, MT1E, COQ7, SACM1L, PLPBP, MYB, GIPC1, PTTG1, TXN, TIPIN, PNPO, NLRC3, CHAMP1, KYAT1, GALNT12, IL4R, TADA2A, PDSS2, CCDC159, NOP53, VAMP5, DOLK, CYRIB, ARHGAP25, COG2, DRC8, RFTN1, AP5S1, MAP3K12, PHB1, PDK1, ALCAM, GRM4, ORMDL3, FPR2, SEL1L2, EXOC4, CSNK2A2, TFAP2B, C2, ACACA, HARS2, MRPS28, QRSL1, TRAFD1, TRIM16, NME1, USF1, PWWP2A, SST, JAML, PDLIM4, ECT2, TXNL4A, POGK, NCAPH, PPP1CA, NME4, TFPI2, TIMMDC1, IDH1, MLLT3, LRRN3, LTBP3, MFGE8, DDN, NAMPT, CHD7, NGRN, ZUP1, RMP64, HSPA1L, NAV2, NXN, NLK, ADGRG1, DYNLT3, PTPN1, OXA1L, MYRF, DDX52, TTC7A, CASP14, CRISP2, ESD, GLIS1, TIMM17A, CDC50B, GNAI1, ZNF398, PIK3R6, NDRG3, ATP5MC1, GATM, GAS6, TFE3, C2orf15, TINF2, KIF13B, AKAP8L, TINAG, KIF20A, FANCI, UXS1, GJC2, MMGT1, TIAM2, CREB3, P2RX4, CAPN5, SNX2, TMEM106B, UBLCP1, SLC19A2, GCNT2, ARHGAP18, LITAF, DECR2, CX3CR1, GATA2, IL2RA, SCN1B, SHE, SNX20, DCK, ZNF506, GRSF1, TIPARP, ZFP36L2, GABARAPL1, ADRB2, LACTB2, IDE, MAP2K2, KRABD3, PTPN18, MBP, APP, PARN, SIGLEC9, ATF3, LDHA, BRI3BP, SNRPD2, MRPL46, SRCIN1, C1S, NDUFS1, ANTXR1, ORC6, S100A9, DOCK8, MAPRE2, DVL1, RPS3, PATJ, ANGPT2, NUDT6, PHTF1, UBALD2, TBC1D19, CRABP2, SNTB1, LHX3, NDUFB11, SPICE1, HNRNPF, PAN2, CYBB, DIS3L2, MCM5, CCDC88C, DTX4, CTSS, TMEM126B, RP2, BBX, KERA, LAMTOR2, PXMP2, PLEKHM1, BIRC3, TLR3, ICAM1, KMT2A, IL36RN, ST6GAL1, AKAP12, SPSB1, ZNF23, CHCT1, RBM17, CHCHD10, EIF2AK2, MKI67, TEX13A, MYO7A, AMOTL2, RBPMS2, NDUFS5, CNOT3, GJD3, PIN4, ZNF576, MAPKAPK5, ATP6V0A1, GLRX, EMX2, CASP8, MCOLN3, OSTC, DPP7, CYBA, ACTN4, LIMCH1, HSD17B2, VPS11, CCT4, MRGPRF, PBK, BKGD, AGFG2, TRD, PSMB8, RGS11, CDC42, ORC3, NIPSNAP3B, CDC34, MAU2, PPARGC1A, NOCT, AKT3, BDP1, DCLRE1A, PSME1, SELENOH, CHEK1, ZNF518B, CLIC1, SLC15A2, ZP1, CADM1, MPP2, SLC20A1, FKBP5, MAP3K8, POLR2E, H1-2, SLC7A7, KIF11, RGS1, HNRNPA3, LILRB3, APLP2, KITLG, USP16, CNGA1, PEX7, FERMT2, KDM4B, PTPN2, NUDT16L1, RASGEF1A, EEF1AKMT2, CSF1, GPR63, SERPINI1, FAM241A, MED23, BAZ1A, NTN3, SUSD6, ATXN1, AZI2, SMIM43, SLC25A43, AGPAT1, DAXX, ARPC5L, ACBD3, TOX, GPR171, P3H4, DDX10, NUDT1, NR1D2, IKBKE, UNC50, NDN, RPL36, RHOB, TDRD12, SPPL2A, TRPC4, SLC31A2, RNF216, CDH19, KMT5B, ADCY6, SPR, B3GLCT, STYXL1, CILK1, CRABP1, STAG2, SMARCD2, RNF4, SDF4, GALNTL5, APOBEC3F, LIG1, CTPS1, FAM228A, ADH1C, EEIG1, BTLA, ITGAX, CDKN2D, FOXC2, ADSS1, GRHL1, IKZF2, PSMA3, BMAL1, CST7, PIMREG, C1QC, PTRH1, KLHL4, SMCO4, MOCS3, SLC16A6, UBE3D, TMCC3, RPS6KA5, CKAP2L, PSAP, ASB7, LATS2, ZBTB2, MYL2, CENPN, CYP17A1, RPL36A, SLC25A14, GIN1, RGS2, URM1, KMT2E, TIMM8B, FAIM, MAPK11, PHYH, LIPG, HESX1, ABCF2, ANXA1, IKZF4, RPL18, GET3, HERC4, RPS6KC1, SLC7A8, MYO15B, CARHSP1, SELP, RC3H2, PLA2G4F, YBX1, CD46, DDX60, GGTLC2, CAD, ZFPM1, UCN, RAB21, WASF1, MYOM1, DND1, ITGA4, UQCC5, PTGS2, RAPGEF4, MRPS18C, ICA1, TCF3, POMP, RGS12, MATN2, CEBPG, ATAD1, NDST3, TMEM25, EXO5, KDSR, API5, SMC6, TCOF1, ZNF846, ZNF207, GABARAPL2, FAM20C, TRA2B, S100A10, CARS1, MCM10, NOMO3, FOXP1, CYP11A1, PLBD1, CD248, OTUD1, CUL2, VEGFA, DHRS3, TAPBPL, SEC11C, RCOR1, TMEM59, PRELID2, RDM1, BID, ERO1A, MEFV, ZNF655, HTR2B, SRSF7, ETFBKMT, MAGEA9, E2F7, SLC29A3, STOML1, MYC

Column: cir-22-0040_supplementary_tables_s1-s7_suppst1-7.xlsx-Supplementary_Table_S3-Unnamed_72
Caption: Click here for additional data file
Genes (515): SH3BP5, AKT3, ERN1, EIF2D, SMG5, RAF1, CERCAM, TRIM27, HTR1B, FASTKD3, ABTB1, RAG2, TXNDC16, EIF4G2, NR2C1, ESPN, HASPIN, C14orf93, NDRG1, SORL1, ZSWIM6, AAR2, ALDH2, AVEN, PKP3, SHPRH, NR1D2, COG2, FAM53C, RGS14, BTF3L4, CYTIP, MCTP1, RELN, IFNG, PDE2A, RRP12, SLFN5, PIAS1, HIVEP2, ESS2, PHF21A, EPCIP, HEATR5A, CHAC1, ZFTRAF1, QKI, TADA2A, PRKCZ, ITGA6, UTP14A, AP3S1, SURF6, ST3GAL6, HDLBP, TMEM64, SRRM2, SRGN, RBM34, GSTA2, SYNE3, NAA50, CSGALNACT1, DGKA, PHF21B, F2RL1, RAB32, HYPK, CYFIP1, TERF2IP, ARID5A, LCN12, ADAM23, TIMP1, ESF1, TTC39B, TAP1, RAN, C3orf70, NUCB1, MMP28, CBFA2T2, ADD1, CLPTM1L, BAG2, FAM117A, TOR2A, GRAMD4, AQP9, PCSK7, GSTT2, ARHGDIB, RPS26, TOX, RAB33B, TMEM8B, H2AC6, RERE, PMM1, PSMF1, SYNE1, ACOT4, MOV10, BLOC1S1, TMEM216, CTSF, CALU, DVL1, ENO1, HIP1R, HOOK2, TXNIP, GLRX, KLF6, PLXNB3, UST, XPO7, YBX3, CPD, CRMP1, HSPA4, ST8SIA6, LPGAT1, DHX34, CMPK2, P2RX4, POLD2, BZW2, NEK2, LDLRAP1, CFAP410, SOS2, FAM170B, TBC1D9B, CCDC141, ARID3A, TTC33, JAK3, TMEM120A, CPM, NAPSA, TMEM65, SPRED2, NFYA, ST6GALNAC6, ISCA2, TMEM50B, ARFIP1, CTBS, LTO1, NCBP1, PRKACA, RBFOX1, THAP3, COQ2, IFNAR2, IL10RA, TSR2, TRPS1, EEF1E1, PSME4, ACBD3, WDR18, MAD2L1BP, CD47, EEIG1, CDCA4, PON2, TRAPPC1, ADSS2, POMT2, PLK4, SLC7A1, LAIR1, IL10, CEP152, PPIA, SALL4, CD34, UQCRFS1, ASAP2, MRI1, CCDC102B, COQ10A, ZSWIM1, FBXL5, NUDT3, CAPN2, SOCS3, PAK1IP1, RGS2, DNAJC9, USF3, APLF, KRT77, IFRD1, RSL24D1, BNIP3L, OSBPL3, AKR1C1, EVX1, RFLNB, BMP8A, ADAM7, SLAMF7, IL18, C3orf62, B4GALT1, IER5, MALSU1, ERAP1, IMP4, SETX, ADGRG6, PRR5L, DHRS13, LIG1, CDKN3, LONP1, FXYD1, YPEL2, MBTD1, TMEM106B, LAMC1, NME8, ARL1, OSER1, RNF19B, ANKS1A, RGS3, CBX4, ZBTB5, ARHGAP11A, NIT2, FYCO1, PADI3, TCERG1L, RUNDC3A, ZNF695, TUBB3, TTLL1, TTC3, KLF7, GTF2H1, ZNF444, RAC2, CEP72, NUDT12, EFEMP1, LAMP1, PTGES2, CD163, ADGRG5, MMD, PTOV1, PPARGC1B, ARHGAP21, GPRC5D, TMEM121B, OTULINL, CREB3L2, SPARCL1, BDH1, SPCS2, DCP1B, HACD4, GLB1, GADD45A, ARF1, UGCG, ZNF217, CAND2, TSLIG2, AURKB, BEND5, ARMCX2, RSAD2, NRCAM, MPP1, WDFY2, ADSL, TTLL4, PDLIM2, PAMR1, MYT1L, CC2D1B, HSPA6, SRGAP2, UROS, PELO, ADH1C, SOX4, RXRA, CXCR6, PMEPA1, ACYP2, HEBP2, PTP4A2, PAQR8, ESD, L3MBTL3, DLK1, PFKP, PARP8, RAPGEFL1, ANGPTL2, ZBTB18, INSL6, ATRX, SLC11A2, CCDC175, GBP4, CKS1B, MAGOHB, ABCB1, ACOT9, CYP4V2, NME4, MTFR2, PDCD2, PRMT2, GEMIN6, GALNT2, RASGRP2, SHLD2, TREX1, IDH3A, SHMT2, S100A12, ASNS, FAM174A, AFF2, VAX2, TAGLN3, SGMS1, STAB1, CHST7, PIGN, PXDC1, UQCRB, METTL9, TMC7, HNRNPA3, STX16, DCLRE1B, YPEL1, NDUFB11, CA2, MPHOSPH10, CARMIL1, STK17A, AFDN, RASGRF2, TWIST1, ABLIM2, SKAP1, KLHL29, PAQR3, TNFAIP1, BSCL2, ATP9A, TRIO, MYO1F, C15orf61, WDTC1, CCDC82, ZNRF1, SLC25A12, MYH7, PLEKHH3, STX1A, CES1, ADK, SLC2A9, ZBTB25, RBM28, PLEKHA8, TP53, PCMTD1, MAP7, VDAC2, HNRNPLL, DCTPP1, CDC6, PIK3CA, TMIE, SOWAHC, PHLDB2, MYBBP1A, LHX8, CASP4, CYRIB, BUB1, TRAPPC2L, TLN1, SHARPIN, PRKX, HSD11B1, TPRKB, TCEA2, RABEPK, ZFAND2B, CRLF3, TAF15, IMMP1L, COX20, PTPRJ, GARIN3, COX10, ZFAND3, SLC25A39, VKORC1, ASGR2, HMGB2, CCT5, NDUFS8, RMP64, TSPO, WARS1, RTP4, SLC35E1, ARL6, PDGFB, CARS1, EIF3K, MAGEB18, ZNF277, NR4A3, SENP6, C12orf57, API5, C11orf16, GOLPH3L, PFDN5, UBAC2, NAF1, HMBS, FBXL14, NARF, CTSD, INCENP, EXT1, ZBTB11, NUP42, GPR153, VGLL4, AHI1, HACL2, CTSH, CD28, SMARCD2, FAM114A1, PPME1, PLK1, MROH2A, PADI2, F8, NR4A1, FASLG, KCNJ8, SYT9, IDI1, THOC3, LDLRAD4, GIMAP7, ZNF703, HERPUD2, TRPA1, IQCH, SNRPF, BAZ2B, IFT140, MAP3K7, SLC39A4, RORA, ITPRID2, GGPS1, TGFBR1, ZWINT, MLYCD, DNAJC4, TMEM273, CDC37L1, NDST1, OSBPL5, SF3A3, UBE2L6, ITIH5, CHRNA2, ATP8B4, SOCS2, ENTREP3, HDHD2, PRNP, PHF6, S1PR3, IKBKG, OTUD6B, RAD51AP1, SGCD, BAZ2A, RAMP1, SESN2, FGF7, MSL3, ATP8B1, KRT10, HNRNPA0, VEGFA, CCL7, GRAMD1B, PIK3AP1, SUSD6, COA3, DTL
